Paper: PMC3836776 (part 8 of 16)
Source: Rummagene, which extracts columns of genes from supplementary tables. Genes are given as human symbols even where the study used another organism, and not in the table's order.

Column: pone.0079886.s007.xlsx-Upregulated_miRNAs-Unnamed_286
Caption: **Data S7**  List of predicted targets of differentially regulated miRNAs using miRecords and Targetscan software. (XLSX)  Click here for additional data file
Genes (26): ALG10B, ANKRD13B, ARHGAP26, ARID4A, B3GALNT2, BLOC1S6, CACNA1D, CCDC86, CLCN5, CNOT12, CTNND1, DIP2C, ELF2, EYA1, INTS6, NAA15, PCDH11Y, PCDHA1, PDIA3, POU2F2, PPP1CB, PPP3CA, SYT11, TOB1, VPS26A, WNT3

Column: pone.0079886.s007.xlsx-Upregulated_miRNAs-Unnamed_287
Caption: **Data S7**  List of predicted targets of differentially regulated miRNAs using miRecords and Targetscan software. (XLSX)  Click here for additional data file
Genes (24): AP4E1, CCNT2, CHIC1, COL1A2, CPEB3, CPEB4, EEIG1, EPS15, FMR1, HTR4, IL6R, MAPK1, MARK4, MED1, MOB3B, PCDH11X, PKIA, PLEKHG6, POM121, RIMS3, RORC, TGFBR2, TRIM3, UBXN10

Column: pone.0079886.s007.xlsx-Upregulated_miRNAs-Unnamed_288
Caption: **Data S7**  List of predicted targets of differentially regulated miRNAs using miRecords and Targetscan software. (XLSX)  Click here for additional data file
Genes (24): AWAT2, CBLN4, COL12A1, DICER1, DMD, ELMO1, FNDC3A, FOSB, GPR12, H2AX, IGF1R, IL11, ITCH, MAP2K1, NFE2L1, PCDH11X, PLEKHH1, PPARGC1A, SDC1, SLC7A6, TANC1, TBC1D4, TNRC6B, ZNF362

Column: pone.0079886.s007.xlsx-Upregulated_miRNAs-Unnamed_289
Caption: **Data S7**  List of predicted targets of differentially regulated miRNAs using miRecords and Targetscan software. (XLSX)  Click here for additional data file
Genes (25): ADRA2B, C2CD2L, CREBZF, ELF5, ERCC6, FAM81A, FOXO3, FRMD6, GALE, GATAD2A, GOT1, INTS6, NABP1, NCKAP5, NFATC4, NRCAM, OPRM1, PLEKHA7, PLXND1, PPFIA1, RBBP7, RNF217, SMARCD2, SPSB4, UNKL

Column: pone.0079886.s007.xlsx-Upregulated_miRNAs-Unnamed_290
Caption: **Data S7**  List of predicted targets of differentially regulated miRNAs using miRecords and Targetscan software. (XLSX)  Click here for additional data file
Genes (25): ADRA2A, AP2A1, CALD1, COL5A2, CRPPA, CTCF, DENND10, DHDDS, DORIP1, FRAT1, GLCCI1, HTR2C, MAP3K3, NKIRAS2, PCDHA6, PNKD, PPM1F, RETREG1, RORC, SCN4B, SIK2, SLC12A6, TBX5, THBS1, TRIM33

Column: pone.0079886.s007.xlsx-Upregulated_miRNAs-Unnamed_291
Caption: **Data S7**  List of predicted targets of differentially regulated miRNAs using miRecords and Targetscan software. (XLSX)  Click here for additional data file
Genes (24): AWAT2, CBL, CELF2, COX15, EDNRB, FNBP1L, GABRB2, ITGB3, LRIG1, MAP1A, MEA1, PCDHA9, POGZ, PPP1R14B, PTCH1, RAB11FIP1, RNF138, RTL3, SAR1B, SLAIN2, TGIF1, TSC1, UBE2D2, YTHDC1

Column: pone.0079886.s007.xlsx-Upregulated_miRNAs-Unnamed_292
Caption: **Data S7**  List of predicted targets of differentially regulated miRNAs using miRecords and Targetscan software. (XLSX)  Click here for additional data file
Genes (24): ARID5B, CLCN5, COL12A1, EPHB1, EXOC3L2, FNBP1L, GJA1, GOLGA7, KIF3B, LGR4, LMO1, LRRC8C, MTMR3, NDST1, PCDHA10, POLR3D, PTEN, RB1, TMEM168, TXLNG, VAV2, VPS26A, WEE1, ZER1

Column: pone.0079886.s007.xlsx-Upregulated_miRNAs-Unnamed_293
Caption: **Data S7**  List of predicted targets of differentially regulated miRNAs using miRecords and Targetscan software. (XLSX)  Click here for additional data file
Genes (23): ANKRD9, ATXN1, BSN, CCNT2, CELF2, CIB2, CLIC5, CNTNAP1, COL1A2, DRAM1, EEIG1, EN1, ESRP2, FAM91A1, GALE, GLCCI1, KIF5B, NABP1, POM121, PTPN13, TCEAL3, TRPS1, WASF2

Column: pone.0079886.s007.xlsx-Upregulated_miRNAs-Unnamed_294
Caption: **Data S7**  List of predicted targets of differentially regulated miRNAs using miRecords and Targetscan software. (XLSX)  Click here for additional data file
Genes (25): AKAP12, CENPO, COL5A2, CSNK1G3, DEPDC1B, DMD, ELFN2, FBXO31, GATM, GNAI2, GPM6A, HYCC2, PLPP6, PTP4A1, PTPRA, RICTOR, SCN5A, SELENOI, SGMS1, SRGAP3, UBQLNL, VCPIP1, WBP1L, ZCCHC14, ZFAND4

Column: pone.0079886.s007.xlsx-Upregulated_miRNAs-Unnamed_295
Caption: **Data S7**  List of predicted targets of differentially regulated miRNAs using miRecords and Targetscan software. (XLSX)  Click here for additional data file
Genes (25): ADAM12, BTRC, CLCN5, DCUN1D4, DOCK3, ERCC6, GNAO1, JAZF1, MAP3K9, MYLK, NFYC, NR6A1, PPP1R12B, PUM1, RAB10, RBMS1, RIMKLA, SCAF1, SGCD, SHTN1, SNX30, STYX, UCK2, WHAMM, WNK3

Column: pone.0079886.s007.xlsx-Upregulated_miRNAs-Unnamed_296
Caption: **Data S7**  List of predicted targets of differentially regulated miRNAs using miRecords and Targetscan software. (XLSX)  Click here for additional data file
Genes (25): AFAP1L1, ALDH1A2, ANKH, BTRC, CCN1, CENPO, CLDN10, COL1A2, CUL5, GRM5, LIMD2, MLLT6, MOSMO, PPP1R15B, PRR15, RAB11FIP2, RCBTB1, RORC, SLC26A9, SLITRK1, TBX5, TRIM3, WDFY3, WDR47, ZNF697

Column: pone.0079886.s007.xlsx-Upregulated_miRNAs-Unnamed_297
Caption: **Data S7**  List of predicted targets of differentially regulated miRNAs using miRecords and Targetscan software. (XLSX)  Click here for additional data file
Genes (25): AKAP1, ANK2, AWAT2, BAIAP2, CDK5R1, DMD, EIF5, GRK2, HECTD2, HLF, INTS6, ITGB3, KHDC4, KRTAP4-4, MYLK, PHLPP2, PPP1R16B, RAB1A, RBM19, REPS2, RETREG3, SP8, STAT3, TGIF1, TMEM33

Column: pone.0079886.s007.xlsx-Upregulated_miRNAs-Unnamed_298
Caption: **Data S7**  List of predicted targets of differentially regulated miRNAs using miRecords and Targetscan software. (XLSX)  Click here for additional data file
Genes (25): ATP2B2, ATXN1, B3GALT2, C9orf40, CCND1, CHMP4A, CPSF4, CYB561D1, ELN, ERCC6, ITGB8, MYLK, OTP, PCDH9, PFN2, PPIP5K2, PPP3CA, RAB5B, RFX1, RSPO3, TRIM71, WDFY3, ZCCHC14, ZHX2, ZNF24

Column: pone.0079886.s007.xlsx-Upregulated_miRNAs-Unnamed_299
Caption: **Data S7**  List of predicted targets of differentially regulated miRNAs using miRecords and Targetscan software. (XLSX)  Click here for additional data file
Genes (25): ABHD13, CNTNAP2, CPEB1, CRYBG3, E2F5, HNRNPA3, LBR, MAPK9, MEAF6, MYLK, NDFIP1, NUDT16, PALS1, PLPPR4, PPTC7, PRDM1, PTEN, RAC1, RAP1A, SCN5A, SLC2A4, SOX4, TBX5, THAP9, ZCCHC2

Column: pone.0079886.s007.xlsx-Upregulated_miRNAs-Unnamed_300
Caption: **Data S7**  List of predicted targets of differentially regulated miRNAs using miRecords and Targetscan software. (XLSX)  Click here for additional data file
Genes (24): ABHD11, AGFG1, ATP1B2, CASP7, CDK6, CDKN1A, EIF3A, F3, FNDC3A, HPS5, ITGB3, KPNA1, LDLR, MYLK, NKAIN2, OGT, PRDM2, PRPF38A, PXYLP1, RANBP9, RHOBTB1, SGCD, TENT5C, TGIF1

Column: pone.0079886.s007.xlsx-Upregulated_miRNAs-Unnamed_301
Caption: **Data S7**  List of predicted targets of differentially regulated miRNAs using miRecords and Targetscan software. (XLSX)  Click here for additional data file
Genes (24): ATXN1, CCNH, CLIP1, DYRK1A, FAM110A, GLIS3, GNRHR, GOLGA7, GRK6, HAO1, HPS5, HTR7, KCNMA1, MYLK, PRPF38B, RAP2B, RIMS3, SLC24A4, SYDE1, SYVN1, TRIM9, UCP3, VAPA, ZNF275

Column: pone.0079886.s007.xlsx-Upregulated_miRNAs-Unnamed_302
Caption: **Data S7**  List of predicted targets of differentially regulated miRNAs using miRecords and Targetscan software. (XLSX)  Click here for additional data file
Genes (23): ABHD15, ACTA1, BSN, CCND1, COL13A1, DCDC2, ENTPD5, FAM117B, GALNT10, HCN4, ID2, IPMK, MGLL, MYLK, NUP35, PIP4K2B, PRRX1, RAP2C, RPS6KB1, SCN5A, SYNE1, UBE3C, ZNF367

Column: pone.0079886.s007.xlsx-Upregulated_miRNAs-Unnamed_303
Caption: **Data S7**  List of predicted targets of differentially regulated miRNAs using miRecords and Targetscan software. (XLSX)  Click here for additional data file
Genes (24): ADCY9, BCL11B, CA2, CACUL1, GALNT7, INHBB, KCNMA1, LHX3, NAA15, NR2C2, NR4A3, NWD1, OLFM3, PRTG, PTP4A1, RARB, RNF44, SEMA5A, SEZ6L2, SGCD, TOX3, UBQLN2, WNT3A, ZNF740

Column: pone.0079886.s007.xlsx-Upregulated_miRNAs-Unnamed_304
Caption: **Data S7**  List of predicted targets of differentially regulated miRNAs using miRecords and Targetscan software. (XLSX)  Click here for additional data file
Genes (24): ACTA1, ADAM12, APBB1, ARID4A, BACH1, CCNE1, CFL2, CLIC5, EGR3, EPCIP, FBXW7, GRM7, HS6ST2, IGDCC3, ITGB8, KCTD7, NR4A2, PURB, RAB22A, RASGRP2, RDH10, SH3BP4, TSC1, UBE2V2

Column: pone.0079886.s007.xlsx-Upregulated_miRNAs-Unnamed_305
Caption: **Data S7**  List of predicted targets of differentially regulated miRNAs using miRecords and Targetscan software. (XLSX)  Click here for additional data file
Genes (23): ABCC5, AKAP7, ARFGEF3, ARID4A, BACH1, BCL2L1, CORO1C, CUL5, ELAVL2, ELFN2, KPNA4, MGLL, MINK1, MTDH, MTMR3, NAA50, NFAT5, NXPH1, RHOT1, SELENOI, TMPO, TSKU, UBE2D3

Column: pone.0079886.s007.xlsx-Upregulated_miRNAs-Unnamed_306
Caption: **Data S7**  List of predicted targets of differentially regulated miRNAs using miRecords and Targetscan software. (XLSX)  Click here for additional data file
Genes (24): AKAP1, BCL2L1, CABLES2, CEP120, EPHA4, ITPR1, KLF10, KLF15, KLF9, LUZP1, MAP3K3, MED12L, MEX3B, MTMR3, NEUROD1, NEUROG2, RAB11FIP4, RPS6KB1, SBK1, SLC20A2, SMAD7, SPOCK2, SRGAP3, ZNF740

Column: pone.0079886.s007.xlsx-Upregulated_miRNAs-Unnamed_307
Caption: **Data S7**  List of predicted targets of differentially regulated miRNAs using miRecords and Targetscan software. (XLSX)  Click here for additional data file
Genes (23): ANKRD13B, BPTF, CALU, CDC42BPA, CLMN, CREBZF, DOCK4, GPCPD1, KLF5, KLF9, NCKAP1, NDST2, PAFAH1B1, PANX2, PGGT1B, PRKACB, RAB15, RMI1, SPATS2L, ST6GALNAC3, STXBP1, TOP1, TRIM67

Column: pone.0079886.s007.xlsx-Upregulated_miRNAs-Unnamed_308
Caption: **Data S7**  List of predicted targets of differentially regulated miRNAs using miRecords and Targetscan software. (XLSX)  Click here for additional data file
Genes (23): ACTA1, CALU, CDK13, CXADR, F8, FGD5, FSTL1, GPATCH2L, INSYN2A, KCNJ14, KCTD21, KLHL9, MAPK6, PHF1, PKNOX1, RAB40C, RNF10, RNF125, SCN8A, SLC24A4, TBP, TGFBR3, ULK2

Column: pone.0079886.s007.xlsx-Upregulated_miRNAs-Unnamed_309
Caption: **Data S7**  List of predicted targets of differentially regulated miRNAs using miRecords and Targetscan software. (XLSX)  Click here for additional data file
Genes (23): BACH1, BCL2, CHD4, DORIP1, FBXL5, KCNN4, LARP4, MTX2, NFE2L1, NLGN4Y, PAPOLG, PROK1, PSD, RANBP2, RGS17, RNF13, RPS6KA3, SIRPA, SMARCD2, SP8, TBC1D20, TGFA, ZBTB8A

Column: pone.0079886.s007.xlsx-Upregulated_miRNAs-Unnamed_310
Caption: **Data S7**  List of predicted targets of differentially regulated miRNAs using miRecords and Targetscan software. (XLSX)  Click here for additional data file
Genes (23): ACACA, AHDC1, BCL2L1, CDC42BPA, CPD, CTDSP1, FBXO21, GOLGA7, LRBA, MIER3, NKAIN2, PACSIN1, RASGRP1, RNF44, ROBO2, SH3GL2, SNRPC, SYNE2, TANC1, TFAP4, TGFBR1, ZNF217, ZNF367

Column: pone.0079886.s007.xlsx-Upregulated_miRNAs-Unnamed_311
Caption: **Data S7**  List of predicted targets of differentially regulated miRNAs using miRecords and Targetscan software. (XLSX)  Click here for additional data file
Genes (24): ARMCX6, CACUL1, CDK13, CEP63, DUSP4, DYNLT5, EPB41L3, ETF1, HIRA, KLF9, LRCH2, LUZP1, MGLL, MYO1D, NIPA1, PTPN13, RASL10B, RFX1, ROCK1, SATB1, SIAH1, SLC35H1, SOX5, TMEM255A

Column: pone.0079886.s007.xlsx-Upregulated_miRNAs-Unnamed_312
Caption: **Data S7**  List of predicted targets of differentially regulated miRNAs using miRecords and Targetscan software. (XLSX)  Click here for additional data file
Genes (23): CALU, CAMTA1, CNOT12, CWF19L1, DUSP5, EIF4H, ERBB4, ITPKB, KAT2B, LRP11, MINK1, NAV3, PEDS1-UBE2V1, POLR3D, PRKCD, PRRG1, RBM38, SCN3A, SLC38A4, SRGAP2, SRPK1, SYNJ1, ZNF740

Column: pone.0079886.s007.xlsx-Upregulated_miRNAs-Unnamed_313
Caption: **Data S7**  List of predicted targets of differentially regulated miRNAs using miRecords and Targetscan software. (XLSX)  Click here for additional data file
Genes (24): ADD3, CEP63, CHD4, CHUK, CREB1, DCAF15, EGR2, EPHB3, FBXL5, FBXW11, HMGA2, LRRFIP2, MCF2L, MCM3AP, NBL1, PFKFB2, PFN2, RDH10, RPS6KB1, STXBP1, TBX15, TNRC6B, TRIM67, ZNF275

Column: pone.0079886.s007.xlsx-Upregulated_miRNAs-Unnamed_314
Caption: **Data S7**  List of predicted targets of differentially regulated miRNAs using miRecords and Targetscan software. (XLSX)  Click here for additional data file
Genes (24): CLASP2, CPD, DUSP5, ETV5, FNDC3A, HIRA, LTBP1, LUZP1, NFASC, NRARP, PDGFRA, PHF21A, PHOX2B, PITX1, PKIA, PLCB1, PRP4K, RDX, RSBN1L, SUZ12, TAB3, TAF15, TMUB2, VLDLR

Column: pone.0079886.s007.xlsx-Upregulated_miRNAs-Unnamed_315
Caption: **Data S7**  List of predicted targets of differentially regulated miRNAs using miRecords and Targetscan software. (XLSX)  Click here for additional data file
Genes (23): BPTF, CHST10, CPEB1, CUL2, DUSP4, FAM43B, FBXW11, GRM7, HSP90B1, LPIN2, MAN2A1, MAP7D2, NRN1, NUP50, OR51E2, PEDS1-UBE2V1, PLCXD3, PPM1A, PRKACB, RFX6, RNF6, RSF1, ZNF746

Column: pone.0079886.s007.xlsx-Upregulated_miRNAs-Unnamed_316
Caption: **Data S7**  List of predicted targets of differentially regulated miRNAs using miRecords and Targetscan software. (XLSX)  Click here for additional data file
Genes (24): AASS, ANK2, ARMC8, CCNL2, CPM, DUSP9, FBXW11, MAT2A, NAB1, NCALD, NRXN3, PANX2, PFKFB3, PLCB1, PPP3CA, PSAP, RAB6B, RANBP3, RTL9, SCD5, TRIM67, ZIC1, ZIC3, ZNF710

Column: pone.0079886.s007.xlsx-Upregulated_miRNAs-Unnamed_317
Caption: **Data S7**  List of predicted targets of differentially regulated miRNAs using miRecords and Targetscan software. (XLSX)  Click here for additional data file
Genes (24): ACER3, ACSL4, CD200, DLG5, DLGAP2, FCHO2, HMGXB4, IGF2BP2, INO80, KANSL1, MAP3K20, MECP2, MINK1, NRARP, PAIP2, PDE2A, POLR3D, PSD, PTHLH, RGS16, SCN5A, SRPRA, TAF15, ZNF207

Column: pone.0079886.s007.xlsx-Upregulated_miRNAs-Unnamed_318
Caption: **Data S7**  List of predicted targets of differentially regulated miRNAs using miRecords and Targetscan software. (XLSX)  Click here for additional data file
Genes (24): ADCY1, APP, CCPG1, COL4A3, DIXDC1, DNAJA2, IRF1, MLLT1, NAA30, NSMAF, OCRL, PLCXD3, PPM1D, PTGR3, PTPRG, RAB23, RIOK3, SCYL3, SFMBT1, SIAH1, TENM1, TLL2, TMPPE, ZNF275

Column: pone.0079886.s007.xlsx-Upregulated_miRNAs-Unnamed_319
Caption: **Data S7**  List of predicted targets of differentially regulated miRNAs using miRecords and Targetscan software. (XLSX)  Click here for additional data file
Genes (24): ARK2C, ARL4C, CAPN6, CCAR2, CLIC6, COL4A3, CPM, DDX19B, FNDC3A, HPS5, ITGB8, KCNN4, LHX6, MMP16, PPFIA1, RAB5B, RANBP3, SDK2, TMEM168, TMX1, TNRC6A, TSPOAP1, VANGL1, VGLL3

Column: pone.0079886.s007.xlsx-Upregulated_miRNAs-Unnamed_320
Caption: **Data S7**  List of predicted targets of differentially regulated miRNAs using miRecords and Targetscan software. (XLSX)  Click here for additional data file
Genes (24): ANKRD52, ATXN2, B4GALT5, CHD4, EGR2, EGR3, IGF2BP2, MAP3K3, MRPS25, MTHFD1, NANOS1, NR4A2, NRARP, PALLD, PCDHA6, RAF1, RNF38, SEC24D, SEMA3E, SMURF1, SNX5, TAF12, TNFSF11, ZFHX3

Column: pone.0079886.s007.xlsx-Upregulated_miRNAs-Unnamed_321
Caption: **Data S7**  List of predicted targets of differentially regulated miRNAs using miRecords and Targetscan software. (XLSX)  Click here for additional data file
Genes (22): APPBP2, ATP11B, C2CD2L, CAPN8, CNOT6L, DUSP5, LRATD2, MEX3D, MRPS7, NAA30, NR4A2, PDSS2, PEX13, PHF20L1, PLCXD3, RBBP8, RGS4, RNF44, RNMT, SALL1, SENP6, ZFYVE9

Column: pone.0079886.s007.xlsx-Upregulated_miRNAs-Unnamed_322
Caption: **Data S7**  List of predicted targets of differentially regulated miRNAs using miRecords and Targetscan software. (XLSX)  Click here for additional data file
Genes (23): ADAMTS5, CLOCK, CPM, CSNK1G3, DDX19B, DGCR2, DORIP1, EEIG1, JAZF1, KAT2B, KDM4A, KPNA4, MAB21L1, MAFG, MSI2, OTULINL, PAPSS2, PGM2L1, PIM1, RNF7, TMUB2, TP63, WIPI2

Column: pone.0079886.s007.xlsx-Upregulated_miRNAs-Unnamed_323
Caption: **Data S7**  List of predicted targets of differentially regulated miRNAs using miRecords and Targetscan software. (XLSX)  Click here for additional data file
Genes (24): BBX, CBX2, CTBP1, CYFIP2, DCLK1, DDX6, DORIP1, IGF2BP2, MAP3K3, MTHFD1L, MTMR3, PCDHA9, PPP6C, RHOC, RORC, RUNX1T1, SAP30L, SERPINH1, SOCS1, ST18, TLK2, UTRN, WIPI2, ZBTB18

Column: pone.0079886.s007.xlsx-Upregulated_miRNAs-Unnamed_324
Caption: **Data S7**  List of predicted targets of differentially regulated miRNAs using miRecords and Targetscan software. (XLSX)  Click here for additional data file
Genes (24): BNIP3L, CHORDC1, DBN1, DDX19B, DENND10, EPHA4, ESR1, GGA2, HPS5, KCTD21, MTX3, MYRIP, NAA30, NCOA6, NECTIN1, NHLH2, OMG, PCDHA10, RASSF2, RNF44, RPUSD2, SGK2, SLC31A1, TNKS

Column: pone.0079886.s007.xlsx-Upregulated_miRNAs-Unnamed_325
Caption: **Data S7**  List of predicted targets of differentially regulated miRNAs using miRecords and Targetscan software. (XLSX)  Click here for additional data file
Genes (24): BCL2L13, CCND2, CDK17, CEMIP2, CGGBP1, DDX19B, ETV1, GAB1, HOXC4, KCNK3, KLHL5, MAP3K14, MINK1, MXD3, MYC, OXR1, PFKFB3, RPUSD3, SALL1, SH3KBP1, TENM1, TUSC2, VLDLR, YES1

Column: pone.0079886.s007.xlsx-Upregulated_miRNAs-Unnamed_326
Caption: **Data S7**  List of predicted targets of differentially regulated miRNAs using miRecords and Targetscan software. (XLSX)  Click here for additional data file
Genes (24): ARHGEF12, ATXN1, ATXN2, BMPR1B, CENPO, COTL1, CTDSPL, DORIP1, FAM120A, INO80D, LGSN, MFHAS1, MYO1B, NID2, PEX13, PKNOX1, PLPBP, PRC1, PTHLH, RSPO2, SLC12A6, SLC50A1, SRCIN1, SYT7

Column: pone.0079886.s007.xlsx-Upregulated_miRNAs-Unnamed_327
Caption: **Data S7**  List of predicted targets of differentially regulated miRNAs using miRecords and Targetscan software. (XLSX)  Click here for additional data file
Genes (22): ADAMTS8, BRD3, C21orf91, CCDC92, CCPG1, CNNM3, CS, CX3CL1, KAT6A, KCTD21, KLF12, MINK1, NEXMIF, PIM1, RUFY3, SATB2, SERP1, SLC1A1, SLC23A2, SS18L1, TIMP3, TNRC6B

Column: pone.0079886.s007.xlsx-Upregulated_miRNAs-Unnamed_328
Caption: **Data S7**  List of predicted targets of differentially regulated miRNAs using miRecords and Targetscan software. (XLSX)  Click here for additional data file
Genes (24): ADGRL3, CACUL1, CELSR3, EFNB2, HNF4G, ITCH, LINGO1, MAP2K1, MTCL1, NANOS1, NEK6, NSD2, PGM2L1, PHACTR4, PICALM, PLA2G15, PUDP, RSRC2, SCD, SH3GL2, SLC2A4RG, TRIM71, TRMT9B, TSPOAP1

Column: pone.0079886.s007.xlsx-Upregulated_miRNAs-Unnamed_329
Caption: **Data S7**  List of predicted targets of differentially regulated miRNAs using miRecords and Targetscan software. (XLSX)  Click here for additional data file
Genes (22): ANGPTL2, B4GALT5, CBX4, CCDC78, CPEB1, FAM117A, FAM117B, FBXW11, IRGQ, MAP2K3, MYO1F, NBL1, NEBL, NR4A2, PCIF1, PTK2B, RAP1B, RYBP, SCN11A, SLC39A10, SLC7A11, UBE2QL1

Column: pone.0079886.s007.xlsx-Upregulated_miRNAs-Unnamed_330
Caption: **Data S7**  List of predicted targets of differentially regulated miRNAs using miRecords and Targetscan software. (XLSX)  Click here for additional data file
Genes (23): BLOC1S6, CCN4, CCND2, CLDN12, DOCK3, G3BP2, KPNA4, MFAP3L, MIER2, NECTIN1, NEUROD1, NEUROG2, PKD1, PKIA, PPM1E, QKI, RAB1A, RAPGEF5, SCN5A, SEC62, SLC4A4, SLITRK4, SOCS5

Column: pone.0079886.s007.xlsx-Upregulated_miRNAs-Unnamed_331
Caption: **Data S7**  List of predicted targets of differentially regulated miRNAs using miRecords and Targetscan software. (XLSX)  Click here for additional data file
Genes (24): ABI1, ANKRD13C, CACNA1A, DCUN1D3, FZD4, GGA3, HNRNPF, KIF5C, MAFG, MCL1, MIER3, NHLH2, NR4A2, PGRMC1, RAD23B, ROBO1, SCUBE3, SHANK2, SLC1A2, SLC30A4, SLITRK1, SMAD1, TBC1D25, ZNF697

Column: pone.0079886.s007.xlsx-Upregulated_miRNAs-Unnamed_332
Caption: **Data S7**  List of predicted targets of differentially regulated miRNAs using miRecords and Targetscan software. (XLSX)  Click here for additional data file
Genes (24): ADAMTS8, ARHGAP1, CEMIP2, CLDN12, CNTNAP1, COL4A3, HDAC4, IGSF11, KRAS, LPAR1, LRP2, MAPRE1, MAT2B, NR1I2, NR2C2, NR4A2, RAB35, SEMA3F, SHISA6, SLC45A3, SMARCA2, TRHDE, UBE2Q2, ZMPSTE24

Column: pone.0079886.s007.xlsx-Upregulated_miRNAs-Unnamed_333
Caption: **Data S7**  List of predicted targets of differentially regulated miRNAs using miRecords and Targetscan software. (XLSX)  Click here for additional data file
Genes (24): ACSL4, ANKRD52, CBX4, COL4A3, DLG3, FZD4, GET3, GGA3, GREM1, LMTK3, NFATC3, NR4A2, NUDT10, PPARA, PPP4R3B, SEC62, SEMA4C, SLC25A25, SPTY2D1, TAF5, TTC9, USP31, YAF2, YPEL1

Column: pone.0079886.s007.xlsx-Upregulated_miRNAs-Unnamed_334
Caption: **Data S7**  List of predicted targets of differentially regulated miRNAs using miRecords and Targetscan software. (XLSX)  Click here for additional data file
Genes (23): AGO1, ARID3B, ARID4A, ARID4B, BCL3, CACNA2D2, CYB5B, DAG1, IKBKE, NAMPT, NR4A3, RGMB, RLF, RPS6KA3, RUNX1T1, SEMA4G, SLC16A9, SNAP91, STX17, TOX, VAMP8, ZIC2, ZMIZ1

Column: pone.0079886.s007.xlsx-Upregulated_miRNAs-Unnamed_335
Caption: **Data S7**  List of predicted targets of differentially regulated miRNAs using miRecords and Targetscan software. (XLSX)  Click here for additional data file
Genes (23): ARID4A, DACH1, DOCK3, DPP10, EPM2A, FBXO11, IGF1R, IQSEC2, LRP2, LYPD6, MAML1, MGAT4A, NCOA3, NREP, PABPC5, PCDHA1, PITPNC1, RNF43, SAMD4A, SENP5, SNX21, STX1A, WDR37

Column: pone.0079886.s007.xlsx-Upregulated_miRNAs-Unnamed_336
Caption: **Data S7**  List of predicted targets of differentially regulated miRNAs using miRecords and Targetscan software. (XLSX)  Click here for additional data file
Genes (22): AMBRA1, AXIN2, CLCN5, DDX6, DLG2, DNAJC6, EPB41L3, EVI5, FAM120A, GPD2, IGF2BP1, KCNN3, MARK4, NFAT5, OCRL, PCDH11X, PLA2G15, RNF128, SCN11A, SNX27, SREK1IP1, SRGAP1

Column: pone.0079886.s007.xlsx-Upregulated_miRNAs-Unnamed_337
Caption: **Data S7**  List of predicted targets of differentially regulated miRNAs using miRecords and Targetscan software. (XLSX)  Click here for additional data file
Genes (23): ATG16L1, ATP2B1, BACH2, CFL1, DBN1, EPHA7, FAM13C, FOXO3, GRK6, HNRNPU, IGF2BP2, MGAT4A, MSI1, MYO1F, NR4A3, PCDH11Y, PUM2, RHOQ, SGCD, SIRPA, SOX6, SRSF11, ZC3H7B

Column: pone.0079886.s007.xlsx-Upregulated_miRNAs-Unnamed_338
Caption: **Data S7**  List of predicted targets of differentially regulated miRNAs using miRecords and Targetscan software. (XLSX)  Click here for additional data file
Genes (24): ACSL4, AGO1, ALKBH5, ARPP19, BLOC1S6, DNM3, EVI5L, HDIP1, KAT2B, MED26, MGAT4A, NCKAP5, NR4A3, PAFAH1B1, PCDH17, PLXNA1, PRKCE, PURB, SFMBT1, SH2B3, SPOCK1, TENT4A, TMC6, ZCCHC2

Column: pone.0079886.s007.xlsx-Upregulated_miRNAs-Unnamed_339
Caption: **Data S7**  List of predicted targets of differentially regulated miRNAs using miRecords and Targetscan software. (XLSX)  Click here for additional data file
Genes (24): ARID1B, ASAP2, CALD1, FZD4, GRB10, HDAC11, HOXB4, KIF5B, KRAS, NPTX2, PCK1, PCMT1, PGRMC1, RETREG3, SDC1, SLAMF6, SLC30A4, SPRED2, STMN1, SWT1, TBPL1, WSB1, ZDHHC9, ZFP36L1

Column: pone.0079886.s007.xlsx-Upregulated_miRNAs-Unnamed_340
Caption: **Data S7**  List of predicted targets of differentially regulated miRNAs using miRecords and Targetscan software. (XLSX)  Click here for additional data file
Genes (23): ADAMTS5, ANK1, ATP1B1, ATP2B2, BAG5, CEP97, CYP46A1, EPHA3, IGF2BP2, IGSF3, INTU, KIF5C, MAP3K14, OTUB1, PDE4A, PLEKHO2, RAB8B, RUNX1, SLC16A14, SRF, SS18, TRHDE, XKR4

Column: pone.0079886.s007.xlsx-Upregulated_miRNAs-Unnamed_341
Caption: **Data S7**  List of predicted targets of differentially regulated miRNAs using miRecords and Targetscan software. (XLSX)  Click here for additional data file
Genes (23): ADAMTS4, BTG2, CALD1, CCND1, CLIP4, CRLF3, ELAVL3, FAF2, GGA3, HDAC7, KIF5B, LRP2, MAPRE1, MEX3C, OXSR1, PDE4B, RUNX1, SH3D19, SLC20A1, SOCS3, SSR3, TGFBR2, UTRN

Column: pone.0079886.s007.xlsx-Upregulated_miRNAs-Unnamed_342
Caption: **Data S7**  List of predicted targets of differentially regulated miRNAs using miRecords and Targetscan software. (XLSX)  Click here for additional data file
Genes (22): AFTPH, ALG9, ANGPTL2, BRWD3, C6orf62, CDH5, DDX19B, FAM13B, FBXO21, FXR1, HAUS6, NEK9, NFATC3, PALLD, PDE4D, PPP1R21, PRC1, SLC25A18, STIM2, TNRC6B, USP6, ZNF280B

Column: pone.0079886.s007.xlsx-Upregulated_miRNAs-Unnamed_343
Caption: **Data S7**  List of predicted targets of differentially regulated miRNAs using miRecords and Targetscan software. (XLSX)  Click here for additional data file
Genes (23): CDK5R1, EFNB2, EGFLAM, FOXN3, HIC1, KLF3, KPNB1, LUZP1, NRCAM, OSBPL8, PAQR8, PDPN, PRRX1, PUDP, RPS6KA3, SCRT2, SLC25A24, SYS1, TGFBR2, TNKS2, TUSC2, UBE2W, VGLL3

Column: pone.0079886.s007.xlsx-Upregulated_miRNAs-Unnamed_344
Caption: **Data S7**  List of predicted targets of differentially regulated miRNAs using miRecords and Targetscan software. (XLSX)  Click here for additional data file
Genes (22): ADRA2C, AGO1, ATP2A2, B4GALT3, C3orf70, CALD1, CYP46A1, FBXW11, GPRC5B, MECP2, NID2, NKAIN2, PER2, RAB1A, SLC25A27, SRCIN1, STX1A, SYNJ1, SYT7, TNRC6B, VDR, WAC

Column: pone.0079886.s007.xlsx-Upregulated_miRNAs-Unnamed_345
Caption: **Data S7**  List of predicted targets of differentially regulated miRNAs using miRecords and Targetscan software. (XLSX)  Click here for additional data file
Genes (21): AP1G1, ARFIP1, ARHGAP1, BRD3, CDK18, CEP63, MAP7, MED12L, MED20, MGAT4A, MINK1, MRO, NFKBID, ONECUT2, PANX2, PIAS1, PPP1R13B, SLC26A9, TET1, TRIP10, WAC

Column: pone.0079886.s007.xlsx-Upregulated_miRNAs-Unnamed_346
Caption: **Data S7**  List of predicted targets of differentially regulated miRNAs using miRecords and Targetscan software. (XLSX)  Click here for additional data file
Genes (21): ATG14, ATMIN, BHLHE41, CALD1, COPS2, DLGAP2, DRG2, DYRK1A, GET3, HELZ, KLF10, LHX8, NETO2, PLAGL2, PRRX1, PUDP, SLC30A4, SUCO, TACC1, YTHDC1, ZNF318

Column: pone.0079886.s007.xlsx-Upregulated_miRNAs-Unnamed_347
Caption: **Data S7**  List of predicted targets of differentially regulated miRNAs using miRecords and Targetscan software. (XLSX)  Click here for additional data file
Genes (22): ABCA1, ACVRL1, ADAMTS8, ANGPTL2, ATG16L1, BAHD1, BEND3, BMPR1A, CDS2, CEP350, CSRNP3, DAG1, IL21R, MEF2D, PLCXD3, RBMS3, SLC35D2, SMAD5, TAF12, UBXN4, VGLL3, ZFP91

Column: pone.0079886.s007.xlsx-Upregulated_miRNAs-Unnamed_348
Caption: **Data S7**  List of predicted targets of differentially regulated miRNAs using miRecords and Targetscan software. (XLSX)  Click here for additional data file
Genes (22): ACVR2B, ADAMTS5, ANKRD13C, CALD1, CLDN12, DACH1, DLX3, EGR3, ERBB4, IKZF4, KLF12, KMT2A, LCLAT1, NRP2, NUAK1, PFN2, PLOD2, SLC38A9, TAF15, TAF5, TTLL4, URI1

Column: pone.0079886.s007.xlsx-Upregulated_miRNAs-Unnamed_349
Caption: **Data S7**  List of predicted targets of differentially regulated miRNAs using miRecords and Targetscan software. (XLSX)  Click here for additional data file
Genes (21): ADCY9, ANAPC16, ATRX, BZW1, CCN4, CDKN1A, DYNLT5, GPRC5B, HOXC11, INTU, KIT, MDGA1, ONECUT2, PANX2, POGK, SLC4A4, SRGAP3, TANC1, TNFSF11, TSNAX, UTRN

Column: pone.0079886.s007.xlsx-Upregulated_miRNAs-Unnamed_350
Caption: **Data S7**  List of predicted targets of differentially regulated miRNAs using miRecords and Targetscan software. (XLSX)  Click here for additional data file
Genes (21): ADM, CDK5R1, CTSB, DDX19B, DYNC1I1, FBXW11, GLS, IGFBP3, INSYN2A, INTS6, MIER3, NAP1L1, PRSS53, RETREG2, SLC36A1, SLC6A1, TCFL5, ULK2, YPEL2, ZBTB44, ZNF318

Column: pone.0079886.s007.xlsx-Upregulated_miRNAs-Unnamed_351
Caption: **Data S7**  List of predicted targets of differentially regulated miRNAs using miRecords and Targetscan software. (XLSX)  Click here for additional data file
Genes (22): ADAMTS19, AP1G1, BRMS1L, DDAH1, DIP2C, EPHA7, FAM13A, FBXL5, FBXW11, IGF1, LDLRAD4, MAGOHB, PLEKHO2, POU2F2, SMARCAD1, SPRY4, SYNJ1, TFAP2B, TNRC6B, TTLL4, TUSC2, ZBTB5

Column: pone.0079886.s007.xlsx-Upregulated_miRNAs-Unnamed_352
Caption: **Data S7**  List of predicted targets of differentially regulated miRNAs using miRecords and Targetscan software. (XLSX)  Click here for additional data file
Genes (22): ABT1, ACSL4, ADRB1, BMPR2, CALD1, CD2AP, CREBZF, FUBP1, IRS1, KCMF1, KLHDC3, MED13, NID2, PHF6, POGZ, PPARA, RAB11FIP1, RNF44, SMARCC1, SS18L1, TGFBR2, ZNF423

Column: pone.0079886.s007.xlsx-Upregulated_miRNAs-Unnamed_353
Caption: **Data S7**  List of predicted targets of differentially regulated miRNAs using miRecords and Targetscan software. (XLSX)  Click here for additional data file
Genes (21): BRD3, C3orf70, CACNA1C, CDH13, ENG, FBXO31, FNDC3A, FOXN3, JPT1, KALRN, KBTBD8, MIEF1, PLXND1, PPP1CB, PPP4R3B, PPTC7, PTGR3, SEC62, SPAG7, TBC1D9, TOPBP1

Column: pone.0079886.s007.xlsx-Upregulated_miRNAs-Unnamed_354
Caption: **Data S7**  List of predicted targets of differentially regulated miRNAs using miRecords and Targetscan software. (XLSX)  Click here for additional data file
Genes (21): ADRB2, ARFIP1, CALD1, DNAJC6, DZIP1, IGF2R, IKBKE, KLF6, MAP7, MSRB1, NFAT5, PHF8, PRKAR1A, RTF1, SAR1B, SLC24A4, SNAP23, TMCO2, TMEM115, TRAF3, VANGL2
